Source: Rummagene, which extracts columns of genes from supplementary tables. Genes are given as human symbols even where the study used another organism, and not in the table's order.

Genes (251): AEN, ALKBH1, ALKBH2, ALKBH3, APEX1, APLF, APTX, ASCC3, ATM, ATR, ATRIP, BABAM1, BARD1, BCAS2, BLM, BRCA1, BRCA2, BRIP1, CCNH, CDC25A, CDC25B, CDC25C, CDC5L, CDK7, CHAF1A, CHEK1, CHEK2, CLK2, CUL3, CUL4A, CUL5, DCLRE1A, DCLRE1B, DCLRE1C, DDB1, DDB2, DMC1, DNA2, DNTT, DUT, EID3, EME1, EME2, ENDOV, ERCC1, ERCC2, ERCC3, ERCC4, ERCC5, ERCC6, ERCC8, EXO1, EXO5, FAAP100, FAAP20, FAAP24, FAN1, FANCA, FANCC, FANCD2, FANCE, FANCF, FANCG, FANCI, FANCL, FANCM, FEN1, GADD45A, GADD45G, GEN1, GTF2H1, GTF2H3, GTF2H4, GTF2H5, HELQ, HERC2, HES1, HFM1, HLTF, HMGB1, HUS1, IDH1, INO80, KAT5, LIG1, LIG3, LIG4, MAD2L2, MBD4, MDC1, MGMT, MLH1, MLH3, MMS19, MNAT1, MORF4L1, MPG, MPLKIP, MRPL40, MSH2, MSH3, MSH6, MUS81, MUTYH, NABP2, NBN, NEIL1, NEIL2, NEIL3, NFATC2IP, NHEJ1, NSMCE1, NSMCE2, NSMCE3, NSMCE4A, NTHL1, NUDT1, NUDT15, NUDT18, OGG1, PALB2, PARG, PARP1, PARP2, PARP3, PARP4, PARPBP, PAXIP1, PCNA, PER1, PLK3, PLRG1, PMS1, PMS2, PNKP, POLB, POLD1, POLD2, POLD3, POLD4, POLE, POLE2, POLE3, POLE4, POLG, POLH, POLI, POLK, POLL, POLM, POLN, POLQ, PPP4C, PPP4R1, PPP4R2, PPP4R4, PRKDC, PRPF19, PTEN, RAD1, RAD17, RAD18, RAD23A, RAD23B, RAD50, RAD51, RAD51B, RAD51C, RAD51D, RAD52, RAD54B, RAD54L, RAD9A, RAD9B, RBBP8, RDM1, RECQL, RECQL4, RECQL5, REV1, REV3L, RFC1, RFC2, RFC3, RFC4, RFC5, RIF1, RMI1, RMI2, RNF168, RNF169, RNF4, RNF8, RNMT, RPA1, RPA2, RPA3, RRM1, RRM2, RRM2B, RTEL1, SETMAR, SHPRH, SLX4, SMARCA4, SMARCAD1, SMARCC1, SMC5, SMC6, SMUG1, SOX4, SPO11, SPRTN, SWSAP1, TCEA1, TDG, TDP1, TDP2, TELO2, TOP3A, TOP3B, TOPBP1, TP53, TP53BP1, TREX1, TTK, TYMS, UBE2B, UBE2N, UBE2T, UBE2V2, UIMC1, UNG, USP1, UVSSA, WDR48, WEE1, WRN, XAB2, XPA, XPC, XRCC1, XRCC2, XRCC3, XRCC4, XRCC5, XRCC6, YWHAB, YWHAE, YWHAG, ZSWIM7
Column: ci5c00067_si_002.xlsx-scored_ALL_haplotypes_1MAF_cano-PLM_analysis_on_DNA_repair_genes_details; ci5c00067_si_002.xlsx-scored_ALL_haplotypes_1MAF_cano-Unnamed_1

Paper: PMC12004521
